Paper: PMC8967368
Source: Rummagene, which extracts columns of genes from supplementary tables. Genes are given as human symbols even where the study used another organism, and not in the table's order.

Column: Table_2.xlsx-common_DE_with_dx_rep_10_set-FIRST_Table_genes_in_the_US7_OE_EV_set_with_DE_matched_with_genes_with_DE_in_diagnosis_relapse_10-ALL_set_from_23377183
Caption: RNA was significantly increased in the US7 ST6Gal1 OE cells ( Figure 8A and **Supplementary Table 2**)  US7 OE EV ST6Gal1 RNA-seq data  Click here for additional data file
Genes (29): ADAMTS10 CEMIP EEF1A2 GPR65 H2AC14 H2BC17 H2BC3 H4C3 H4C6 HRK IGSF9 IKZF2 KAZALD1 KLHDC8B LAMA3 LRRC2 MGAT3 MYL4 NID2 PRR15 SLC6A9 SMIM10 SNCA TESC TGFB2 TUBB2A UTS2R VEGFA WIPI1

Column: Table_2.xlsx-IPA-leukocyte_movement-ID; Table_2.xlsx-IPA-leukocyte_movement-Genes_in_dataset
Caption: RNA was significantly increased in the US7 ST6Gal1 OE cells ( Figure 8A and **Supplementary Table 2**)  US7 OE EV ST6Gal1 RNA-seq data  Click here for additional data file
Genes (50): ABCG1 ADGRE2 ARHGEF5 CCL25 CCL28 CCR7 CD274 CD5 CH25H CYBB EEF1A2 ENPP2 EPAS1 F2R FYN GPR132 GPR18 HCK HGF HMOX1 HSPA5 ICOS IL1B IL23A IL6R ITGA9 ITGB7 LGALS1 LGMN MDK MYLK NPR1 P2RX7 PLTP PPP1R15A PRKCA PRKCZ RGS16 S1PR3 SCGB1A1 SDC1 TGFB2 THBS1 TNFRSF18 TNFRSF1B TNFSF4 TREML2 TRPM4 UNC5B VEGFA

Column: Table_2.xlsx-IPA-neoplasia_of_cells-ID; Table_2.xlsx-IPA-neoplasia_of_cells-Genes_in_dataset
Caption: RNA was significantly increased in the US7 ST6Gal1 OE cells ( Figure 8A and **Supplementary Table 2**)  US7 OE EV ST6Gal1 RNA-seq data  Click here for additional data file
Genes (50): ADGRE2 AFAP1L1 ARMCX2 BEX4 CBX4 CCNA1 CEBPB CEMIP CHFR CRLF2 CTPS2 DTWD2 EEF1A2 EIF4E3 ERN1 FGD4 FMO4 GRIK5 H1-0 H3C11 HBEGF HMOX1 ICOS JAG2 KIF26A KLHDC8B LAPTM4B MAP3K21 MEF2B MFAP4 MT1E NDFIP1 NFATC4 NIBAN1 NID2 NSUN7 P2RY10 PEG10 PRKACB PRKCZ RAB39B RGS16 S1PR3 SLC16A2 TCEAL3 TCEAL4 TRIM66 WDR25 ZDHHC21 ZNF841

Column: Table_2.xlsx-IPA-adhesion_decreased-ID; Table_2.xlsx-IPA-adhesion_decreased-Genes_in_dataset
Caption: RNA was significantly increased in the US7 ST6Gal1 OE cells ( Figure 8A and **Supplementary Table 2**)  US7 OE EV ST6Gal1 RNA-seq data  Click here for additional data file
Genes (29): A2M ADGRE2 APOE CCL17 CCL25 CCL28 CCR1 CCR7 CD200 CYBB F2R FCGR1A FYN GH1 GPR132 HCK HGF ICOS IL1B IL6R ITGB7 LGALS1 MRC1 NPY P2RX7 PLTP RGS16 THBS1 VEGFA

Column: Table_2.xlsx-IPA-leucocyte_interaction_alter-ID; Table_2.xlsx-IPA-leucocyte_interaction_alter-Genes_in_dataset
Caption: RNA was significantly increased in the US7 ST6Gal1 OE cells ( Figure 8A and **Supplementary Table 2**)  US7 OE EV ST6Gal1 RNA-seq data  Click here for additional data file
Genes (31): A2M ADGRE2 APOE CCL17 CCL25 CCL28 CCR1 CCR7 CD200 CYBB EEF1A2 F2R FCGR1A FYN GH1 GPR132 HCK HGF ICOS IL1B IL6R ITGB7 LGALS1 MRC1 NPY P2RX7 PLTP RGS16 THBS1 ULBP1 VEGFA

Column: Table_2.xlsx-IPA-T_lymphocyte_prolif-Cell_proliferation_of_T_lymphocytes
Caption: RNA was significantly increased in the US7 ST6Gal1 OE cells ( Figure 8A and **Supplementary Table 2**)  US7 OE EV ST6Gal1 RNA-seq data  Click here for additional data file
Genes (39): A2M ABCG1 APOE BHLHE40 CCL17 CCL25 CCR7 CD274 CD5 CEBPB CHST3 CRLF2 DLG5 EHD4 FYN GFI1 HMOX1 HSPA5 ICOS IL1B IL23A IL6R LGALS1 MDK NDFIP1 NPY P2RX7 PRKCA SCGB1A1 SLC3A2 SOCS3 TBX21 TGFB2 THBS1 TNFRSF18 TNFRSF1B TNFSF4 TSC22D3 VEGFA
